Paper: PMC4250839
Gene lists read by software from the paper's tables and supplementary files (Rummagene). Names were converted to human gene symbols, whatever the organism studied; row order is not kept.

Column: main.nxml--ABCA2
Caption: for this enrichment from each T cell population distinguished a core of 124 upregulated (**Table 1**)  Core Transcriptional Signature of CD161-Associated Upregulated GenesSIPA1L2SLAMF1SLC1A5SLC2A8SLC7A5SLCO3A1SMAD3SMAD7SNAI3SYNE2SYTL2THBS1TLE1TNFTNFRSF18TNFSF14TPM2VCLVLDLRWNT1YPEL1ZBTB16ZDHHC14
Genes (24): ABCB1, ACTN4, ADCY9, ADRB2, AGPAT4, ALCAM, AUTS2, B4GALT1, BMAL1, CACNA2D2, CACNA2D4, CAMTA1, CAPN12, CCR2, CD58, CD72, CERK, CFH, CLCF1, CLIC5, COL5A1, COL5A3, COLQ, CREB3L2

Column: main.nxml--CTNNA1
Genes (24): AGO4, CTSH, CXCR6, CXXC5, CYB561, CYFIP1, DENND3, DUSP5, ELOVL4, ELOVL6, ERN1, FAM43A, FAS, FOSL2, GALM, GBP5, GFPT2, GPR65, GPR68, GTF3C1, GZMA, GZMK, IFI44, IFNGR1

Column: main.nxml--IGFBP4
Genes (24): ATOSB, IL12RB2, IL15, IL18R1, IL18RAP, IL23R, IRAK2, JSRP1, KIF5C, KLRB1, KLRG1, LAG3, LATS2, LONRF3, LTB4R, LTK, MAFF, MAP3K5, MAP3K8, MATK, ME1, METRNL, MICAL2, MYO1D

Column: main.nxml--MYO1F
Genes (23): NADK, NBEAL2, NETO2, NPC1, PBX4, PERP, PHACTR2, PHLDA1, PIK3AP1, PLCB1, PLEKHG3, PLXNC1, PODXL, PRDM1, PRDM8, PRF1, PTGDS, PTPRM, RAB11FIP1, RASD1, RHBDF2, RORA, RORC

Column: main.nxml--SESN1
Genes (23): SIPA1L2, SLAMF1, SLC1A5, SLC2A8, SLC7A5, SLCO3A1, SMAD3, SMAD7, SNAI3, SYNE2, SYTL2, THBS1, TLE1, TNF, TNFRSF18, TNFSF14, TPM2, VCL, VLDLR, WNT1, YPEL1, ZBTB16, ZDHHC14

Column: mmc2.xlsx-Sheet1-Upregulated_in_both
Caption: differentially expressed by CD161+CD8+ T cells were shared by CD161++CD8+ T cells (Figure 3C; **Tables S1**)  Table S1. Transcriptional Comparison of CD161+ versus CD161− CD8+ T Cells, Upregulated Genes Shared or Unique from CD161++CD8+ T Cells, Related to Figure 3
Genes (95): ABCA2, ADAM19, ADAM8, ADGRG5, ADRB2, AGAP1, AGPAT4, AHNAK, ANXA2, ARAP3, ATP2B4, AUTS2, B4GALT5, BHLHE40, C17orf58, CACNA2D2, CACNB3, CADM1, CAMK2N1, CCR6, CD58, CLCF1, CMTM1, COLQ, CST7, DPY19L1, ELOVL6, FCHO2, FEZ1, FHOD1, GDPD5, GZMA, IL12RB2, IL18R1, IL18RAP, ITPRIPL1, KIF5C, KLRB1, KLRC1, KLRG1, LAG3, LATS2, LIM2, LTK, MAF, MATN2, ME1, METRNL, MPST, MYO1F, NIBAN1, NMUR1, NPC1, NTN4, PCP4, PDZD4, PLCB1, PLEKHF1, PLEKHG3, PPP2R2B, PRDM1, PRF1, PTGDR, PTGDS, PTMS, RASSF4, RHOC, RORC, RPS24, RTKN, S1PR5, SLAMF1, SLAMF7, SLC4A4, SMAD3, SMAD7, SNTB2, SPATS2L, STOM, SYNE2, SYNM, SYTL2, TBC1D31, TFEB, TNFRSF1B, TNFRSF4, TNFSF14, USP54, UST, VCL, VLDLR, WHRN, YPEL1, ZBTB16, ZFYVE28

Column: mmc2.xlsx-Sheet1-Upregulated_in_CD161_CD8_only
Genes (74): ADGRG1, AKR1C3, ANXA1, ANXA4, APOBEC3H, ASCL2, B3GAT1, BFSP1, C1orf21, CD226, CD300A, CLDND2, CLIC3, CMKLR1, CTSC, CX3CR1, DLEC1, DRD3, EFHD2, ENPP5, ERBB2, FASLG, FCGR3A, FCRLB, FOXD1, FOXD2, GNLY, GZMB, GZMH, IQGAP2, ITGAM, JAZF1, KATNAL1, KIF19, KLRD1, LGALS1, LILRB1, NKG7, NME8, OSBPL5, OTOF, PAK6, PALLD, PAM, PDGFRB, PHLDB2, PITX2, PLAAT3, PODN, PPP1R14C, PPP2R1B, PRSS23, PYHIN1, RAP1GAP2, RGS17, RHOBTB3, ROPN1L, SATB2, SGSM1, SLC15A4, SLC1A7, SLCO4C1, SPON2, SSTR1, SUSD1, TBKBP1, TGFBR3, TM4SF19, TMCC3, TSHZ3, TTYH2, WIPI1, ZEB2, ZNF365

Column: mmc6.xlsx-Sheet1-Upregulated_in_both
Caption: shared with the CD161++CD8+ gene data set, including IL18R1 and ABCB1, which encodes MDR1 (**Tables S5**)  Table S5. Transcriptional Comparison of CD161+ versus CD161− TCRγδ+ T Cells, Upregulated Genes Shared or Unique from CD161++CD8+ T Cells, Related to Figure 4
Genes (65): ABCB1, ADAM12, ADRB2, AGPAT4, AUTS2, B3GALT2, BCL11A, BLK, BRSK1, CACNA2D2, CCL20, CCR1, CCR2, CDH2, CES1, CLIC4, COL5A1, COL5A3, COLQ, CYBRD1, DNAAF11, DPP4, DSC2, ELOVL4, ERN1, IL12RB2, IL18R1, IL18RAP, IL23R, ITPKA, KIT, KLRB1, LAMA2, LIM2, LTK, ME1, MPPED2, P2RY14, P3H3, PACSIN1, PERP, PHACTR2, PLCB1, PLD1, PLEKHG3, PLXDC2, PRSS35, QPCT, RNASE2, ROR2, RORA, S100A9, SERPINA1, SLC17A3, SLC22A4, SLC4A10, SYTL2, TANC1, THBS1, TLE1, TMEM273, TSPAN15, TYRO3, VLDLR, ZBTB16

Column: mmc6.xlsx-Sheet1-Upregulated_in_CD161_TCRgd_only
Genes (186): ACOXL, ACSBG2, ADAMTS16, ADAMTS2, AGAP1, AIFM2, AKNA, AKR1C8, ANK2, ANKRD33B, AP1S3, AQP4, ATP4B, B3GNT8, C2CD4D, C6orf58, CAPSL, CCDC89, CCL25, CD22, CDC42EP3, CDH20, CHRNA4, CHST10, CLMN, CNTN5, CPNE5, CSN3, CTRB1, CYP11B1, CYP4F22, CYTH3, DCLK1, DEFB108B, DEFB126, DMRTA2, DNAJC5G, DRC1, DSPP, DTHD1, ECM2, EFS, ELOA2, FAM135B, FAM20A, FGD5, FNDC4, GAGE7, GALNT15, GALR1, GCM2, GJA8, GJB7, GLT1D1, GOT1L1, GRHL3, HAND1, HEATR4, HHIPL1, HIGD1B, HLX, HOXA6, IGDCC3, IL3, IL31, IL5, INSRR, IQSEC2, KCNH7, KCNJ9, KCNN3, KIF19, KIF24, KLHL23, KRT13, KRTAP21-2, KRTAP4-8, KRTAP5-8, L3MBTL4, LAMB3, LCE2C, LHFPL2, LRP12, LRP4, LYPD6B, MAPK15, MASP1, MEIS1, MMRN1, MPP3, MPV17L, MS4A1, MS4A12, MXRA8, MYBPC2, MYCL, MYH1, MYH7, MYL3, MYLK, MYOM3, N4BP3, NECTIN2, NEFH, NFIB, NR0B1, NR1I3, NTSR2, NUMB, NWD1, OLFM4, OOSP1, OR10A7, OR2G2, OR4C6, OR4D1, OR4D5, OR4K13, OR51A2, OR52L1, PACRGL, PAGE3, PARVA, PAX6, PCDH11Y, PDE6C, PDZD7, PKDCC, PLA2G2F, PLCD3, PLIN1, PLXND1, POTED, PRDM13, PRDM5, PRH2, PSMB11, PTCH1, PTK6, RAB38, RBFOX1, RGS3, RSPH9, RTP1, SCN1B, SCN5A, SERPINB11, SH2D1B, SIGLEC11, SLC16A8, SLC6A8, SORCS2, SPATA45, SPTBN4, SSX1, STEAP1, SULT1C3, SULT1E1, SYCE1, SYCE3, TBX3, TFF3, TLCD2, TM4SF19, TMEM163, TMEM171, TNS4, TPBG, TPRG1, TRIM36, TRIP10, TRIQK, TRPM3, TSHR, TSHZ3, TUBB6, TXNRD3, UNC5C, USP2, VMO1, VN1R2, WFDC10B, WNK2, ZNF385B, ZNF532, ZNF618

Column: mmc7.xlsx-Sheet1-Downregulated_in_both
Caption: CD161++CD8+ gene data set, including IL18R1 and ABCB1, which encodes MDR1 (Tables S5 and **S6**)  Table S6. Transcriptional Comparison of CD161+ versus CD161− TCRγδ+ T Cells, Downregulated Genes Shared or Unique from CD161++CD8+ T Cells, Related to Figure 4
Genes (107): ACTN1, AEBP1, AGMAT, AK5, APBA2, ARHGEF4, ARMCX1, ASIC1, BACH2, BEX1, BEX3, C14orf132, CA6, CACNA1I, CCR4, CD248, CD8B, CDCA7L, CHMP7, CLEC11A, CNN3, CPEB1, CR2, CYP2J2, DCBLD2, DCHS1, DEPDC7, DLL1, DLL3, DSC1, DSEL, EDAR, EPHB4, EPHX2, FBLN2, FHIT, FZD6, GATM, GCSAM, GJB6, GP5, GPA33, GPC2, GPR55, HAPLN3, HLA-DOA, IL6R, IRS1, KCNH2, KRT1, KRT18, LAMC3, LAMP3, LEF1, LGMN, LIMS2, LMO7, LRRN3, LYPD3, MAL, MARS2, MYB, NBEA, NEK11, NELL2, NOG, NPAS2, NRCAM, NT5E, PASK, PCSK5, PECAM1, PHC1, PHGDH, PKIA, PLCL1, PRKAR1B, PRKCA, PTCD2, PTPRK, RBM11, REG4, SCML1, SDK2, SERINC5, SERPINE2, SLC16A10, SLC7A8, SPINT2, ST6GALNAC3, STXBP1, SULT1B1, TBC1D4, TCEA3, TCEAL9, TMEM45B, TNFRSF10D, VIPR1, VSIG1, WNT7A, ZNF135, ZNF154, ZNF365, ZNF415, ZNF662, ZNF667, ZNF80

Column: mmc7.xlsx-Sheet1-Downregulated_in_CD161_TCRgd_only
Genes (355): ABI3BP, ACTN3, ACVR1, ACVR2A, ADAM21, ADAMTS4, ADD2, ADGRA3, ADPRH, ADTRP, AFF3, AGXT2, AIF1, AKAP12, AKR1E2, ALOX5, ALPK1, AMOTL2, ANK1, ARHGAP32, ARHGAP42, ARHGEF10, ARHGEF11, ARRDC4, ARSK, ASAP3, ASPNAT, ATOH1, ATP13A4, ATP5MGL, AURKC, BACE1, BCL2, BCL7A, BEND4, BEND5, BTBD3, C5orf34, CA13, CAVIN2, CBX2, CCR8, CD200, CD9, CDC42BPB, CDH1, CDNF, CDR2, CEBPE, CES4A, CFAP92, CFAP96, CFP, CHRFAM7A, CHST2, CIBAR1, CKM, CLC, CLMB, CNKSR2, COCH, COL5A2, CPAMD8, CR1, CR1L, CRB3, CREG2, CRHR2, CSGALNACT1, CTDSPL, CTLA4, CTTN, CXCL2, CXCR5, CYP24A1, CYSLTR1, DACT1, DDX25, DENND5A, DGKK, DHCR24, DIP2B, DIPK1C, DKK3, DNAH11, DPH6, DRC11, DSCAML1, E2F5, E2F8, ECRG4, EDA, EDN1, EDN3, EEPD1, ELOVL3, ENTPD1, EPB41L1, EPHB2, EPS8, F13A1, F2RL1, F5, FAAH2, FAM153A, FAM184A, FAM227B, FANK1, FBLN7, FCER1A, FGD4, FLT3, FNBP1L, FOXJ1, FRY, FST, FTCD, GABRD, GALR2, GAS6, GATA2, GCNT4, GDF10, GEM, GFI1B, GJA9, GJC2, GNAI1, GNG11, GP1BB, GPLD1, GPR39, GPT2, GRB10, GREB1L, GSG1L, GTF2IRD1, GYG2, GYPE, HCN1, HDC, HEPH, HHEX, HMOX1, HPSE2, HSD17B3, HSPG2, HYKK, IFFO1, IFNGR2, IKZF2, IL1R1, IL2, IL40, IL5RA, INF2, INMT, INPP4B, IQSEC3, IRF4, ITGB3, JPH2, KALRN, KANK1, KATNAL2, KCNJ12, KCNN4, KCNQ1, KCTD12, KIAA0408, KIAA1958, KICS2, KLF5, KLF7, KLHL14, KLHL29, KLHL34, KRT2, KRT72, LARGE1, LAT2, LAYN, LIMCH1, LRRC32, LRRC34, LRRC8B, LRRN1, LY96, LYL1, MALL, MAOA, MAP3K1, MB21D2, MCM10, MEGF6, MFGE8, MGAT3, MGP, MLF1, MME, MOXD1, MRC2, MSH4, MSL3, MTHFD1L, MTHFD2L, MTSS1, MYH4, MYO1E, MYO7A, MYOM2, NANOS2, NCF2, NHLRC4, NIPAL2, NKD2, NLN, NOX3, NREP, NRGN, NTMT2, NUP62CL, NXPE2, OIP5, OR9H1, OTOL1, P2RY2, PBK, PDE7B, PDLIM1, PDZK1, PF4, PHLPP1, PKIG, PLEKHH2, PLXNA4, PLXNB2, POU2AF1, PPARGC1B, PPBP, PRKAR2B, PTGDR2, PTGER3, PTK2, PTPRO, PXDN, QRSL1, RAB32, RAB34, RALGPS2, RASGRP3, RBM20, RCAN2, RCAN3, REC114, RECQL5, RFPL2, RIMKLB, RIPK4, RMI2, RNF144B, RNF157, RNF17, RNF216, RTN4RL1, SACK1E, SEC14L3, SELP, SEMA5A, SEMA5B, SEPTIN10, SERP2, SERPINA10, SERPINF1, SESN3, SESTD1, SGPP2, SH3RF3, SHISA2, SHOC1, SLC10A7, SLC22A23, SLC35G2, SLC40A1, SLC7A4, SLC9A7, SMYD1, SNTG2, SNX7, SOD3, SORBS2, SOWAHC, SOX5, SOX9, SPATA6, SPIN3, SPINK5, ST6GALNAC1, SUOX, SVOPL, SYCE1L, TAFA2, TCF7L1, TEDC2, THNSL2, TIAM1, TIMP2, TJP3, TLR2, TLR5, TLR7, TMEM196, TMEM272, TMIE, TMPRSS4, TOP2A, TOX, TP53I3, TP73, TRABD2A, TRIM58, TRPV6, TSHZ2, TSKS, TSPAN33, TTLL10, TTN, TUBB1, TUSC3, TXNRD3, UBE2E2, UFSP1, UNC5B, USP6NL, VIT, VPS37A, VSIG2, VSIG4, WDFY4, WNT7B, WWC1, ZAR1L, ZC2HC1A, ZC3H12D, ZDHHC23, ZNF114, ZNF233, ZNF285, ZNF334, ZNF516, ZP1, ZP3, ZSCAN12, ZWINT, ZYG11A

Column: mmc4.xlsx-Sheet2-Upregulated_in_both
Caption: shared a third of distinguishing genes with CD161++CD8+ T cells, including IL18RAP (Figure 4B; **Tables S3**)  Table S3. Transcriptional Comparison of CD161+ versus CD161− CD4+ T Cells, Upregulated Genes Shared or Unique from CD161++CD8+ T Cells, Related to Figure 4
Genes (21): AGPAT4, AIM2, ATXN2L, AUTS2, C2CD4B, CSF2RA, ELOVL4, ELOVL6, IL18RAP, IL4I1, KIT, KLRB1, MAF, ME1, NPC1, NTN4, PCP4, PIEZO1, PTPN13, PTPRM, SIPA1L2

Column: mmc4.xlsx-Sheet2-Upregulated_in_CD161_CD4_only
Genes (34): ANKRD44, BLZF1, CASP8, CATSPER2, CCBE1, CCR9, CYTH3, DDB1, DENR, ETV3, EVI5, HEATR3, HLF, IL10, IL17RB, KIAA0319L, LEP, LMOD3, MIGA1, NDUFAF7, NLRP8, PCDHB9, PLIN5, PRRT2, PTGR2, RHBDL2, SLC23A3, SLC25A20, SLC35E1, SLC5A8, TRIM39, ZNF577, ZNF682, ZNF93

Column: mmc5.xlsx-Sheet1-Downregulated_in_both
Caption: of distinguishing genes with CD161++CD8+ T cells, including IL18RAP (Figure 4B; Tables S3 and **S4**)  Table S4. Transcriptional Comparison of CD161+ versus CD161− CD4+ T Cells, Downregulated Genes Shared or Unique from CD161++CD8+ T Cells, Related to Figure 4
Genes (31): ACTN1, AK5, BCAS4, BEND5, BEX1, CDCA7L, CEACAM1, CELA1, CLEC11A, CNN3, COG5, DPH5, DSC1, EDAR, FCRL3, FHIT, FOXP1, GPR55, KCNMB4, KRT1, LAMC3, MMP28, MYB, NET1, NOG, RGS10, SDK2, SELL, SERPINE2, STMN1, VNN2

Column: mmc5.xlsx-Sheet1-Downregulated_in_CD161_CD4_only
Genes (57): ADTRP, AIF1, ARG1, AZU1, BCL11A, BPI, CD24, CD34, CDC45, CEACAM6, CEACAM8, CTSG, DACT1, DBH, DEFA1, DEFA3, DEFA4, ELANE, FCGRT, GPR160, H1-0, HLA-DMA, HLA-DPB1, HLA-DQA1, HLA-DRA, HLA-DRB3, HSD17B14, IL2RA, KRT2, KRT72, KRT73, LCN2, MARCKS, MPO, MPP1, MS4A3, NAE1, NFE2, NREP, OLFM4, OLR1, PADI4, PARPBP, PLLP, PTK2, RNASE2, RNASE3, RNF175, S100A8, S100A9, S100P, SEPTIN5, SLC2A5, TSPAN33, UBE2E2, VAV3, ZNF789

Column: mmc3.xlsx-Sheet1-Downregulated_in_both
Caption: CD161+CD8+ T cells were shared by CD161++CD8+ T cells (Figure 3C; Tables S1 and **S2**)  Table S2. Transcriptional Comparison of CD161+ versus CD161− CD8+ T Cells, Downregulated Genes Shared or Unique from CD161++CD8+ T Cells, Related to Figure 3
Genes (252): ABCD2, ABLIM1, ACTN1, ADA2, AEBP1, AGMAT, AIDA, AK5, AKIRIN1, ALDH6A1, ALDH7A1, AP1G1, APBB1, APOBEC3F, APPBP2, ARHGAP25, ARHGAP30, ARMCX1, ASB7, ASIC1, ATP5MC2, ATP8B2, BRWD1, C2CD2, CACHD1, CARMIL1, CASP2, CASS4, CCAR2, CCDC106, CCDC125, CCDC57, CD55, CD8B, CDC42, CDCA7L, CDNF, CEP41, CHI3L2, CHTF8, CITED4, CLEC11A, CLEC2D, CNN2, CNN3, COG5, COL6A3, CPNE1, CR2, CRK, CRLF3, DDB1, DDX31, DENND5A, DERPC, DGKA, DHFR, DHX9, DIABLO, DIDO1, DOCK9, DPH2, DSC1, DTD2, EDAR, EEF1G, EEIG1, EI24, EIF4G2, EIF4H, ENSA, EPB41, ERBIN, ERCC4, F8A3, FAF1, FAM117B, FASTKD2, FBLN2, FBLN5, FLNB, GART, GCC2, GOLM2, GPHRA, GRAP, GTF2I, GTF2IRD2, HEMK2, HEXA, HMGN2, HNRNPA1, HPCAL1, HSF1, HSPD1, IFI6, IGFBP6, IL6R, IL6ST, INTS14, IPO7, IRS1, ITGA6, KCNMB4, LATS1, LBH, LCK, LDLRAP1, LDOC1, LETMD1, LGALS3BP, LGMN, LIN52, LIN7C, LINS1, LTAP1, LYPD3, MAEA, MAGED1, MAGED2, MAML2, MAN1C1, MAP2K6, MAPK14, MATR3, MDM4, MEST, MMP28, MTUS1, MXRA8, MYB, NBEA, NDRG3, NET1, NGRN, NOC4L, NOG, NOMO2, NOMO3, NPAS2, NPRL3, NRF1, NSD3, NUAK2, NUP50, NXPE3, OAS2, OBSCN, OGFOD1, OLA1, OPN3, ORC5, PABPC3, PATZ1, PCSK5, PDE6B, PDE7A, PECAM1, PGPEP1, PICALM, PKM, PLAG1, PLD3, PLEKHB1, PLPP1, PMS2, PPP2R5D, PPP4R3A, PRKAR1B, PRRT1, PSEN1, RAB11B, RAB43, RABL2A, RABL2B, RABL3, RASGRP2, RASSF5, RCAN3, REG4, RNF38, RPL22, RPL32, RTN4, RUNX3, SCML4, SDCCAG8, SEC14L2, SELENOH, SELL, SERPINE2, SFI1, SFRP5, SFXN1, SH3RF3, SHISA2, SIRPB2, SIRPG, SLC16A10, SLC25A15, SLC25A26, SLC7A6, SLC7A8, SLX1A, SLX1B, SMAP2, SNX14, SON, SOX8, SPATC1L, SPG21, SPINT2, SPTBN1, ST13, ST3GAL1, STK16, SUMF2, SYNRG, TAPBP, TASOR, TCF7, THAP4, THAP7, THEM4, THOC3, TLE5, TMEM260, TOP1MT, TPST1, TRIM14, TRMT2B, TRUB1, TSC1, UBASH3A, UBE2V1, USP53, VASP, VIPR1, VNN2, YPEL2, YWHAZ, ZC3H11A, ZIK1, ZNF135, ZNF136, ZNF285, ZNF286A, ZNF471, ZNF586, ZNF609, ZNF611, ZNF667

Column: mmc3.xlsx-Sheet1-Downregulated_in_CD161_CD8_only
Genes (26): ABCG1, ANAPC2, ARID5A, CERS6, ERGIC1, FAM241B, GOSR1, HK1, KCNQ1, KLHL29, MARCHF3, MDN1, NREP, OPA3, OPLAH, PADI4, PAG1, POMT1, RPS6KA3, SCARB1, SRP54, THAP5, UBA1, UBE2E2, USP21, ZEB1
